Paper: PMC8085431
Gene lists read by software from the paper's tables and supplementary files (Rummagene). Names were converted to human gene symbols, whatever the organism studied; row order is not kept.

Column: Table_1.DOCX-0-Genes
Caption: training cohort into subgroups based on 74 prognostic genes generated from univariable Cox analysis (**Supplementary Table 1**)  Click here for additional data file
Genes (74): TNFAIP8 PITPNM3 PLA2G4F OSBPL9 CBR1 MAPKAPK2 CD36 CYP27A1 GPX1 PIKFYVE BMAL1 GLB1 HMGCL INPP4A CYP11B2 PRKD2 CSNK2B PI4K2A ACADVL GPD1 PIK3R2 PTPMT1 FDPS HSD3B7 PLD2 ALOX15B FAAH AGPAT3 CYP2R1 ABHD5 SAR1B TM7SF2 PTGR2 SLC25A1 ACOT9 NEU1 MED27 CPTP HTD2 PLD3 GDE1 KPNB1 TNFRSF21 PIK3CG GM2A ALAS1 GLIPR1 OXCT2 SCD5 PLA2G6 PLIN3 ACOT1 HSD11B2 ACER2 DGKZ ALOX5AP ME1 VAC14 LRP2 CYP2C8 AMACR CYP2C19 CRAT UBE2I SLC27A5 PRKACB MED18 ASAH2 BDH2 MED21 PLA2G12A PPARG PIP5K1C ACP6
